Paper: PMC3962398
Source: Rummagene, which extracts columns of genes from supplementary tables. Genes are given as human symbols even where the study used another organism, and not in the table's order.

Column: pone.0092253.pdf-0-Gene
Genes (13): BMP7 HRK GAPDH TP53BP2 TNFRSF10B TGFB1 BMP6 BMP8B BMP4 TGFB2 TGFB3 BMP1 GADD45A
